Source: Rummagene, which extracts columns of genes from supplementary tables. Genes are given as human symbols even where the study used another organism, and not in the table's order.

Genes (21): ATP7A, ATRX, CLIC2, DYNLT3, EBP, G6PD, GPC4, IL13RA1, MPP1, OPHN1, PIGA, SH3BGRL, SUV39H1, SYTL4, TBL1X, TCEAL4, TIMP1, TSPAN7, VBP1, ZFX, ZNF75D
Column: pone.0010947.s001.xls-Sup_Table1-Gene
Caption: Xi had been previously analyzed in non-randomly inactivated primary human fibroblasts [22] (Figure 1, **Table S1**)  Genes analyzed and respective PCR primers used.(0.03 MB XLS)  Click here for additional data file

Paper: PMC2881032
